Paper: PMC7139610
Gene lists read by software from the paper's tables and supplementary files (Rummagene). Names were converted to human gene symbols, whatever the organism studied; row order is not kept.

Column: brainsci-10-00166.nxml--Gene_Stable_ID; brainsci-10-00166.nxml--Gene_Name
Caption: those obtained from non-demented controls (Figure 4A). The 12 identified predictors are presented in **Table 2**  List of biomarkers identified by DAM analysis in iPSC-derived neuronal cells 1COL11A1SYT17TFPI2LGI1PMP22LRP4RIT2SERPINI1PTX3TMEM200AEN2SPON1
Genes (12): COL11A1, LGI1, PMP22, SERPINI1, RIT2, TFPI2, LRP4, SYT17, TMEM200A, SPON1, EN2, PTX3
